Paper: PMC2992769
Source: Rummagene, which extracts columns of genes from supplementary tables. Genes are given as human symbols even where the study used another organism, and not in the table's order.

Column: zdb3085.nxml--Nearest_gene
Caption: were significantly associated with obesity in the Chinese children after age and sex adjustment (**Table 2**)  Associations of SNPs with overweight and obesity in multinomial logistic regression with age and sex adjustmentNominal PFAIM2NPC1FTOMC4RBDNFGNPDA2
Genes (6): BDNF, FAIM2, FTO, GNPDA2, MC4R, NPC1
